Paper: PMC12122335
Source: Rummagene, which extracts columns of genes from supplementary tables. Genes are given as human symbols even where the study used another organism, and not in the table's order.

Column: Table1.docx-0-Antibody
Genes (6): MME CD34 CR2 FCER2 CD5 BCL2

Column: Table1.docx-0-Antibody_2
Genes (5): MSH6 TP53 MSH2 MLH1 PAX5
